Paper: PMC13737551
Source: Rummagene, which extracts columns of genes from supplementary tables. Genes are given as human symbols even where the study used another organism, and not in the table's order.

Column: 12894_2026_2416_MOESM1_ESM.docx-5-Unnamed_0
Genes (6): ELANE, SP1, SP2, SP3, SP4, UCN2
